Paper: PMC11068786
Gene lists read by software from the paper's tables and supplementary files (Rummagene). Names were converted to human gene symbols, whatever the organism studied; row order is not kept.

Column: 42003_2024_6212_MOESM1_ESM.docx-0-HGNC_gene_symbol
Genes (9): ATAT1 HAT1 KAT14 KAT2A KAT5 KAT6A KAT8 MCM3AP TAF1

Column: 42003_2024_6212_MOESM1_ESM.docx-1-HGNC_gene_symbol
Genes (11): GNPNAT1 NAA10 NAA20 NAA30 NAA40 NAA50 NAA60 NAA80 NAT10 NAT9 SATL1
